Paper: PMC3694890
Source: Rummagene, which extracts columns of genes from supplementary tables. Genes are given as human symbols even where the study used another organism, and not in the table's order.

Column: pone.0067634.s003.xls-Jak-STAT-Unnamed_0
Caption: of protein pathways covered by peptide probes representing each protein are given in Supplementary **Table S3**  KEGG pathway analysis of the source peptide probes used in SH2 domain binding assays. (XLS)  Click here for additional data file
Genes (35): JAK3, LEPR, MPL, STAT1, STAT5B, STAT2, EPOR, IL23R, IL6R, JAK2, GHR, CBL, PRLR, IL7R, PTPN11, JAK1, CSF3R, STAT3, IL2RB, CSF2RB, IL6ST, SOCS3, STAT5A, SPRY2, IL4R, IL12RB2, CBLB, LIFR, PIK3R1, SPRED2, IFNAR1, TYK2, PTPN6, CREBBP, IFNGR1

Column: pone.0067634.s003.xls-ErBb-Unnamed_0
Genes (24): SRC, SHC1, PIK3R1, PAK1, ABL1, PLCG2, STAT5B, MAPK3, RAF1, GAB1, STAT5A, PLCG1, ERBB2, RPS6KB1, CRK, ABL2, CRKL, PTK2, SHC3, CBLB, ERBB3, ERBB4, EGFR, CBL

Column: pone.0067634.s003.xls-Natural_killer-Unnamed_0
Genes (29): ZAP70, PAK1, FCER1G, LAT, FAS, KLRC1, SHC1, PTPN6, KIR2DL2, CD247, MAPK3, PTK2B, SYK, PLCG2, SH3BP2, RAF1, FASLG, PTPN11, PIK3R1, KIR2DL3, IFNGR1, LCP2, KIR3DL1, PLCG1, VAV1, CD244, SHC3, LCK, IFNAR1

Column: pone.0067634.s003.xls-Neurotrophin-Unnamed_0
Genes (27): RAPGEF1, FRS2, IRS2, PLCG1, MAPK3, PRKCD, IRS4, CRKL, NTRK3, IRS1, FASLG, PTPN11, ABL1, KIDINS220, RHOA, RAF1, NFKBIA, PLCG2, CRK, PIK3R1, TP73, BDNF, NTRK1, SHC3, NTRK2, GAB1, SHC1

Column: pone.0067634.s003.xls-T_cell_receptor-Unnamed_0
Genes (25): CD28, MAPK3, CTLA4, PDCD1, PTPRC, PAK1, CD3E, RHOA, ITK, CD3G, NFKBIA, CBL, CD3D, LAT, PIK3R1, LCK, CD247, VAV1, RAF1, PTPN6, CBLB, ZAP70, LCP2, PLCG1, TEC

Column: pone.0067634.s003.xls-B_cell_receptor-Unnamed_0
Genes (17): CD22, NFKBIA, BLNK, FCGR2B, PIK3R1, CD79B, VAV1, MAPK3, CD72, INPP5D, CD19, RAF1, PTPN6, LYN, PLCG2, CD79A, SYK

Column: pone.0067634.s003.xls-Insulin-Unnamed_0
Genes (18): CRKL, IRS2, SHC1, IRS4, RPS6KB1, SOCS3, CBLB, INSR, IRS1, SHC3, INPP5D, CBL, RAF1, PTPRF, RAPGEF1, MAPK3, CRK, PIK3R1

Column: pone.0067634.s003.xls-pathway_in_cancer-Unnamed_0
Genes (42): CRK, CDK2, GSTP1, FASLG, RAF1, NFKBIA, CDK6, FLT3, ERBB2, CBL, FAS, CCNA1, CSF3R, FGFR2, STAT5A, MAPK3, CREBBP, PLCG2, IGF1R, CSF1R, PIK3R1, STAT1, JAK1, BCR, PLCG1, FGFR1, KIT, FGFR3, RHOA, PDGFRA, RB1, STAT3, ABL1, CBLB, CRKL, MET, RET, PDGFRB, EGFR, NTRK1, PTK2, STAT5B

Column: pone.0067634.s002.xls-Sequence_List-Unnamed_5
Caption: Layout file of phosphopeptide array of RTK pathway proteins for cell lysate assay. (XLS)  Click here for additional data file
Genes (145): TNK1, BMX, PUM2, STAP2, ROR2, RASA3, PKN2, STAT3, SH2D3A, BCAR1, EPHA5, FRK, BLK, LCK, DDR1, SOX4, STAT5B, MET, NTRK2, NTRK1, FGFR1, EPHA4, SH2B2, FES, SRMS, RYK, MERTK, SH3BP2, ROS1, EPHA3, STAT6, FHL1, TXNIP, JAK3, RIN3, NCK1, PTK7, TEK, EPHA7, SRC, MUSK, ERBB4, BLNK, TNS2, ERBB2, EPHB4, TGFB2, STAT1, LTK, FYB1, DAG1, VAV1, ABL1, RBM3, MYH3, TIE1, NCK2, MYH11, PDGFRB, ROR1, FGFR2, ITGA5, KDR, TYRO3, NTRK3, GRB2, TPM2, GRAP2, CCR1, RAC2, CBL, INSR, EPHA1, UBA5, CLNK, JAK2, STAT2, POSTN, DAPP1, ALK, IGF1R, RET, SH2D3C, INSRR, VCAN, EPHA2, VAV2, SHC2, EPHB3, CRKL, MCM6, LCP2, ZAP70, ITK, ASH1L, INPP5D, BSN, GRB7, LYN, VAV3, PVR, RAC1, EPHB2, PTPN6, ERBB3, GRB10, JAK1, TIAM1, EPHA8, RASA1, AXL, INPPL1, KIT, UCP1, SYK, PDGFRA, SHB, STAT5A, STAT4, FYN, SHC1, FGFR4, HCK, TXK, ATP1A3, TPM1, RIN1, PTPN11, RAC3, CSK, TNS3, CSF1R, PLCG2, BTK, BCAR3, CBLB, SOCS3, EPHB1, TYK2, ABL2, SHC4, FGFR3, TEC, PLCG1, ABRA
